Paper: PMC3525256
Source: Rummagene, which extracts columns of genes from supplementary tables. Genes are given as human symbols even where the study used another organism, and not in the table's order.

Column: 1479-7364-2-2-113.pdf-4-Gene; 1479-7364-2-2-113.nxml--Gene
Caption: may be a more common feature of recent human evolutionary history than previously thought [52-60,6**3**]  Genes with evidence of local adaptationMAO-AMC1RLactaseCAPN10TRPV5/TRPV6CCR5G6PDFYIL4IL1ADCNACE2
Genes (9): IL4, IL1A, MAOA, MC1R, ACE2, CCR5, CAPN10, G6PD, DCN
